Source: Rummagene, which extracts columns of genes from supplementary tables. Genes are given as human symbols even where the study used another organism, and not in the table's order.

Genes (18): FRYL, IRAK3, TXK, TRPM5, IL7R, NR3C2, MYO1D, NXPE1, MKI67, MAGI3, ATP10B, ELF3, KIF20B, ABCC3, FGR, CFTR, MS4A6A, CD22
Column: ALL-78-500-s003.docx-3-Enterocytes
Caption: clinically indicated resection of the small or large intestine (tissue donor information in Table **S1**)  Table S1‐S4:  Click here for additional data file

Genes (18): ERN2, ANO7, PTPRN2, RGL1, CLCA1, CENPF, VCAN, CD163L1, FCGBP, TBXAS1, BCAS1, MLPH, ITK, SCNN1A, HPGDS, MS4A1, ST6GALNAC1, SYTL2
Column: ALL-78-500-s003.docx-3-Goblet_cells
Caption: clinically indicated resection of the small or large intestine (tissue donor information in Table **S1**)  Table S1‐S4:  Click here for additional data file

Genes (19): POLQ, SNTG2, FCRL2, KYNU, TFPI, EGFL7, EMP1, RHOJ, MERTK, LDB2, SHANK3, CD163, MCTP1, ADGRL4, SLC11A1, NCOR2, SH2D7, ADAMTS9, HCK
Column: ALL-78-500-s003.docx-3-Endothelial_cells
Caption: clinically indicated resection of the small or large intestine (tissue donor information in Table **S1**)  Table S1‐S4:  Click here for additional data file

Genes (10): PTGS1, ITPRID1, CNTNAP2, ARHGAP11B, SRGN, ITGAX, CSMD1, CD247, RBFOX1, PAX5
Column: ALL-78-500-s003.docx-3-Enteroendocrine_cells
Caption: clinically indicated resection of the small or large intestine (tissue donor information in Table **S1**)  Table S1‐S4:  Click here for additional data file

Genes (18): ROBO1, CDH11, GPC6, TENM4, COL3A1, ABI3BP, PSTPIP2, NPL, EBF1, SH2D6, BICC1, BCL11B, SAMSN1, CENPE, FBN1, COL5A2, BLK, DCLK1
Column: ALL-78-500-s003.docx-3-Fibroblasts
Caption: clinically indicated resection of the small or large intestine (tissue donor information in Table **S1**)  Table S1‐S4:  Click here for additional data file

Genes (15): CAMK4, IL17RB, HCK, PHLDB2, PDZRN4, ACTG2, BANK1, TFEC, LEF1, CACNA1C, SP140, TOP2A, EPHA7, ENTREP1, MYH11
Column: ALL-78-500-s003.docx-3-Smooth_muscle_cells
Caption: clinically indicated resection of the small or large intestine (tissue donor information in Table **S1**)  Table S1‐S4:  Click here for additional data file

Genes (18): ADGRB3, SLC35F1, NRXN1, SMC4, THEMIS, ACSL1, PTPRZ1, SYT10, FCRL1, CHL1, PRIMA1, POU2F3, SLC1A3, CDH2, ASPM, ABCA8, WDFY4, CDH19
Column: ALL-78-500-s003.docx-3-Enteric_glia_cells
Caption: clinically indicated resection of the small or large intestine (tissue donor information in Table **S1**)  Table S1‐S4:  Click here for additional data file

Paper: PMC10098956
